Paper: PMC8967035 (part 5 of 10)
Source: Rummagene, which extracts columns of genes from supplementary tables. Genes are given as human symbols even where the study used another organism, and not in the table's order.

Column: pone.0262378.s009.xlsx-CPI1612_5_nM_up-ZR751
Caption: RNA-seq differential expression data for MCF7, T47D, and ZR751 cells treated with CPI-1612, Fulvestrant, or combination.Source data for S3A Fig.(XLSX)  Click here for additional data file
Genes (11): ARL13B, ARMCX2, ATXN7L2, CDK5R1, CHST10, EGR3, FAM221A, FZD8, LRAT, PLEKHO1, SCAND3

Column: pone.0262378.s009.xlsx-CPI1612_50_nM_down-MCF7
Caption: RNA-seq differential expression data for MCF7, T47D, and ZR751 cells treated with CPI-1612, Fulvestrant, or combination.Source data for S3A Fig.(XLSX)  Click here for additional data file
Genes (1887): A2M, A4GALT, ABCA1, ABCA12, ABCA2, ABCA4, ABCB4, ABCB9, ABCC1, ABCC3, ABCC4, ABCC5, ABCG1, ABCG2, ABHD11, ABHD14A-ACY1, ABHD17C, ABLIM3, ABTB2, ACACA, ACACB, ACAP3, ACKR3, ACOX3, ACP3, ACSL3, ACSS1, ACTL10, ACY1, ADAM15, ADAM2, ADAMTS1, ADAMTS19, ADAMTSL3, ADAP1, ADCY5, ADCY6, ADCY9, ADGRB2, ADGRD1, ADGRE5, ADGRF4, ADGRG1, ADGRG6, ADGRL1, ADGRL2, ADM2, ADM5, ADORA1, ADORA2A, ADORA2B, ADRA1B, ADRA2A, ADRA2C, AEN, AFAP1, AFF2, AGAP2, AGPAT2, AGPS, AGR2, AGR3, AGRN, AGTR1, AHNAK, AHR, AHRR, AIFM3, AJAP1, AJM1, AK4, AKAP1, AKAP12, AKNAD1, AKT1, ALDH1A2, ALDH1A3, ALDH1B1, ALDH3B1, ALDH3B2, ALKBH2, ALPK3, ALS2CL, AMER1, AMIGO2, AMOTL1, AMPD2, AMZ1, ANGPT4, ANGPTL4, ANK1, ANK3, ANKMY1, ANKRD13B, ANKRD22, ANKRD23, ANKRD29, ANKRD30A, ANKRD30B, ANKRD34A, ANKRD35, ANKRD50, ANO9, ANPEP, ANXA11, ANXA9, AOPEP, AP5B1, APBB2, APOBR, APOL2, APOL4, AQP3, AR, ARAP1, ARC, ARFGEF1, ARFGEF3, ARHGAP10, ARHGAP12, ARHGAP24, ARHGAP29, ARHGAP30, ARHGAP32, ARHGAP42, ARHGAP8, ARHGEF10L, ARHGEF16, ARHGEF19, ARHGEF3, ARHGEF38, ARHGEF6, ARID3A, ARID5B, ARL4A, ARMC9, ARRB1, ARRDC1, ARSG, ARTN, ASAP3, ASCL2, ASIC1, ASPDH, ASPNAT, ATIC, ATOH8, ATP11C, ATP1B1, ATP2A3, ATP2B1, ATP6V0A4, ATP6V0D2, ATP6V1C2, ATP7B, ATP8A1, ATP8B1, ATP8B2, ATXN1, AUTS2, AVPI1, AXIN2, AZGP1, B3GALT5, B3GNT3, B3GNT5, B4GALNT3, B4GALNT4, B4GALT1, BAG1, BAG3, BAHCC1, BAMBI, BANK1, BARX2, BASP1, BATF, BBC3, BCAR3, BCAS1, BCAS3, BCAS4, BCL2, BCL3, BCL6, BCL9, BCL9L, BCO1, BCOR, BDKRB2, BEND3, BHLHA15, BHLHE40, BICDL1, BIK, BLK, BLNK, BLVRA, BMERB1, BMF, BMP5, BMP7, BOK, BRINP2, BRINP3, BTG1, BTG2, BZW2, C14orf132, C1QTNF1, C1QTNF6, C1orf21, C1orf226, C2CD4C, C2CD4D, C3, C4orf36, C5AR2, C6orf141, C9orf152, CA11, CA12, CA2, CA4, CAB39L, CABLES1, CACFD1, CACHD1, CACNA1H, CACNA1I, CACNB2, CACNB3, CACNG4, CADPS2, CALHM2, CALML5, CAMK1D, CAMK1G, CAMK2N1, CAMKK1, CAMSAP3, CAP2, CAPN12, CAPN13, CAPN9, CARD14, CASKIN2, CASZ1, CBFA2T3, CBR3, CBX2, CBX6, CCDC102A, CCDC125, CCDC159, CCDC170, CCDC183, CCDC33, CCDC57, CCDC68, CCDC78, CCDC83, CCDC85C, CCDC88C, CCDC89, CCDC9B, CCN5, CCND1, CCNP, CCR1, CCSER1, CD14, CD22, CD24, CD276, CD44, CD55, CD9, CDC25B, CDC42EP1, CDC42EP2, CDC42EP4, CDC42SE1, CDH1, CDH11, CDH18, CDH26, CDH3, CDH5, CDK18, CDK6, CDV3, CDYL, CDYL2, CEACAM5, CEACAM6, CEACAM7, CEBPA, CEBPB, CECR2, CELF3, CELSR1, CELSR2, CEMIP2, CEP290, CERK, CERS4, CFAP206, CFAP45, CFAP61, CFAP73, CGN, CHD3, CHD4, CHD5, CHDH, CHN2, CHRD, CHRM1, CHST11, CHST15, CIB3, CIITA, CIROZ, CISH, CITED2, CITED4, CLCF1, CLCN6, CLDN3, CLDN4, CLDN7, CLDN9, CLEC2D, CLEC3A, CLEC7A, CLIC1, CLIP4, CLMB, CLMN, CLMP, CLN3, CLUH, CMBL, CNN2, CNNM1, CNNM3, CNNM4, CNOT12, COBL, COBLL1, COL4A1, COL9A2, COMT, COMTD1, CORO2A, CPAMD8, CPNE2, CPNE7, CPT1A, CRACD, CRACDL, CRACR2A, CRACR2B, CRAT, CREB3L4, CREG2, CRIM1, CRIP2, CRYBG1, CSAD, CSF2RA, CSMD3, CSPG4, CSRNP1, CSTA, CTBP2, CTDSP1, CTDSP2, CTRL, CTXN1, CUEDC1, CXCL12, CXCL14, CXCR4, CXXC4, CXXC5, CYB561, CYP1A1, CYP1B1, CYP24A1, CYP26A1, CYP2B6, CYP2J2, CYP4B1, CYP4F22, CYP4F8, DACH1, DAPK2, DBN1, DBNDD1, DBNDD2, DBP, DCAF4, DCLK1, DCPH1, DCST1, DDAH2, DDIT4, DDIT4L, DDR1, DDX60, DDX60L, DEGS1, DEGS2, DENND2D, DEPTOR, DESI1, DHCR7, DHRS3, DISC1, DKK1, DLC1, DLG3, DLG4, DLG5, DLX1, DLX2, DLX3, DLX4, DMP1, DNAAF1, DNAJC12, DNAJC22, DNASE1, DNMBP, DNPEP, DOCK10, DOCK2, DOCK5, DOCK8, DOK7, DOP1B, DRAM1, DRD1, DSC2, DSCAM, DSP, DTNA, DTX3L, DUSP16, DUSP2, DUSP4, DUSP5, DUSP8, E2F2, E2F5, EBF4, ECE1, EDA2R, EDN1, EEF1AKMT4, EEIG1, EEIG2, EFEMP1, EFHD1, EFNA1, EFNA3, EFNA5, EFNB2, EFR3B, EGFL8, EGLN3, EGR3, EHBP1L1, EHF, ELAPOR1, ELF3, ELF4, ELF5, ELL3, ELOVL2, ELOVL5, ELP2, EME2, EML3, EML5, EMP2, EMX1, ENC1, ENG, ENO3, ENPP1, ENTPD2, ENTPD6, ENTPD8, ENTREP1, EPAS1, EPB41L1, EPB41L2, EPB41L5, EPHA2, EPHA3, EPHA4, EPHA7, EPHB4, EPN3, EPS15, EPS8, EPS8L1, EPS8L2, ERAP2, ERBB2, ERBB3, ERF, ERGIC1, ERMP1, ESPN, ESR1, ESRP1, ESRP2, ESRRA, ETV6, EVL, EVPL, F12, FADS1, FADS2, FAM107B, FAM110A, FAM110B, FAM110C, FAM131C, FAM167A, FAM174B, FAM178B, FAM227A, FAM234B, FAM241A, FAM43A, FAM53B, FAR2, FASN, FAT1, FAT4, FBLIM1, FBP1, FBRSL1, FBXL8, FCMR, FDFT1, FGD3, FGD5, FGF18, FGF23, FGFR1, FGFR2, FGFR3, FGFR4, FGFRL1, FHIP2A, FHIP2B, FHL2, FILIP1L, FJX1, FKBP10, FLNB, FLRT2, FLRT3, FLT3, FLVCR2, FMNL1, FN1, FNBP1L, FOS, FOSL1, FOSL2, FOXA1, FOXC1, FOXH1, FOXI1, FOXO6, FOXP1, FOXP2, FOXP4, FRAT2, FREM2, FRK, FRMD3, FRMD4A, FRMD6, FSBP, FSTL3, FSTL4, FSTL5, FUT8, FUT9, FXYD3, FZD2, FZD5, G6PD, GAB1, GAB2, GADD45B, GADD45G, GALM, GALNT15, GALNT16, GALNT3, GALNT6, GALNT7, GALNTL6, GARNL3, GAS2L1, GATA2, GATA3, GATA4, GBP2, GBP3, GCNT4, GCOM1, GDF15, GDPD3, GDPD5, GEM, GFRA1, GHR, GJA1, GLIS2, GLUL, GMPR, GNA14, GNAI1, GNAO1, GNB1L, GNL3, GOLGA7B, GPAT3, GPD1L, GPER1, GPM6A, GPM6B, GPR139, GPR157, GPR160, GPR173, GPR37, GPR37L1, GPR68, GPR75-ASB3, GPR87, GPRC5A, GPRC5C, GPRIN3, GRAMD1A, GRAMD2A, GRAMD4, GRB14, GRB7, GREB1, GREP1, GRHL1, GRHL2, GRHL3, GRIK3, GRIN1, GRINA, GRIP1, GRM4, GRPR, GSE1, GSR, GSTM5, GTF2IRD1, GUCY1A2, GULP1, H2BC26, H3C8, HACD4, HAGHL, HCAR1, HCAR2, HCAR3, HCN2, HDAC10, HDAC7, HDAC9, HEBP1, HEG1, HES1, HES4, HEY1, HID1, HILPDA, HIP1R, HIVEP1, HIVEP2, HIVEP3, HK1, HK2, HMCN1, HMGA1, HMGCLL1, HNRNPDL, HOOK2, HOXB2, HOXB3, HOXC11, HOXC13, HOXD10, HOXD8, HPDL, HR, HRH3, HRK, HS6ST2, HS6ST3, HSBP1L1, HSD11B2, HSF4, HSH2D, HSPA1L, HSPB1, HTR1D, HYAL2, ICA1, ICAM5, ICOSLG, ID3, IDUA, IER2, IER3, IER5, IER5L, IFFO2, IFI44, IFI44L, IFIT2, IFIT3, IFITM10, IFT122, IFT140, IGDCC3, IGF1R, IGF2BP2, IGFBP3, IGFBP4, IGFBP5, IGFL4, IGSF3, IGSF9, IKZF2, IL17C, IL17RE, IL17REL, IL1R1, IL20, IL20RA, IL4R, IL6R, IMPDH1, INF2, INHA, INHBB, INPP4B, INPP5J, INSIG1, INSR, INSYN1, IQANK1, IQCE, IQSEC2, IRF2, IRF2BP2, IRF2BPL, IRS1, IRS2, IRX3, IRX5, ISG20, ITGA10, ITGA2, ITGA5, ITGB4, ITGB5, ITGB6, ITPK1, ITPKA, ITPKC, ITPR2, ITPRID1, ITPRIPL2, ITSN1, JADE2, JAG1, JAG2, JAK1, JAK3, JARID2, JAZF1, JUNB, JUP, KALRN, KAT2B, KAT6B, KAZALD1, KCNE4, KCNF1, KCNG3, KCNH1, KCNH2, KCNJ11, KCNJ2, KCNJ3, KCNK1, KCNK12, KCNK15, KCNK2, KCNK3, KCNK6, KCNN4, KCNQ4, KCTD15, KDM6B, KHNYN, KIAA0319, KIAA1217, KIAA1614, KIF12, KIF13A, KIF13B, KIFC2, KIFC3, KITLG, KLF10, KLF11, KLF16, KLF3, KLF4, KLF5, KLF6, KLF9, KLHDC7A, KLHL13, KLHL4, KLK6, KLRD1, KMT5C, KREMEN2, KRT12, KRT15, KRT18, KRT19, KRT20, KRT40, KRT7, KRT80, KRT83, KRT86, KRTAP5-1, KYNU, L1CAM, L3HYPDH, LAD1, LAG3, LAMA3, LAMA5, LAMB1, LAMB2, LAMB3, LARGE1, LARP1, LASP1, LBHD1, LCP1, LDLR, LDLRAD3, LDLRAD4, LENG8, LENG9, LFNG, LHFPL2, LHX1, LHX4, LIF, LIN7A, LINGO1, LIPH, LITAF, LLGL2, LMCD1, LMNTD1, LMO1, LMO3, LMO4, LMOD1, LMTK1, LMTK3, LMX1B, LOXL1, LPCAT4, LPIN1, LRATD1, LRATD2, LRFN1, LRFN2, LRFN4, LRFN5, LRG1, LRIG1, LRP10, LRP2, LRP5, LRP8, LRRC15, LRRC26, LRRC4, LRRC4C, LRRC73, LRRC75B, LRRN2, LRRTM4, LTBP3, LTBP4, LTBR, LURAP1L, LUZP2, LXN, LY6D, LYN, LYPD1, LYPD3, LYPD6B, LZTS2, MAB21L4, MACC1, MACIR, MAFA, MAFB, MAFK, MAG, MAGI1, MALL, MALRD1, MAML3, MAMLD1, MAN1A1, MAOA, MAOB, MAP3K8, MAP7D1, MAPK11, MAPK15, MAPK4, MARCKS, MAT2A, MB21D2, MBNL2, MBOAT1, MBP, MCF2L, MCIDAS, MCRIP2, MECOM, MED13L, MEF2D, MEGF6, MEGF9, MET, METRNL, MGLL, MGP, MGST1, MID1IP1, MID2, MIDEAS, MIDN, MISP, MISP3, MLLT3, MLLT6, MLPH, MMEL1, MMP11, MMP15, MMP16, MMP17, MMP9, MNT, MOV10, MPP3, MPP7, MPPED2, MPZL2, MREG, MST1R, MSX2, MT1F, MTA3, MTCP1, MTSS2, MTUS1, MUC1, MUC16, MUC5AC, MUC5B, MYADM, MYB, MYBBP1A, MYC, MYCL, MYEOV, MYLIP, MYO10, MYO16, MYO18A, MYO1B, MYO1C, MYO3B, MYO5B, MYOF, MYORG, MYPN, MYZAP, MZB1, N4BP3, NAALADL2, NAB2, NACC2, NAT1, NAV1, NBEA, NBEAL2, NCALD, NCAM2, NCKAP5, NCOA3, NCOR2, NDST1, NDST4, NEBL, NECAB1, NECTIN1, NECTIN2, NECTIN4, NEDD4L, NEDD9, NEK5, NEK6, NEK8, NES, NET1, NEURL1, NFATC4, NFIA, NFIB, NFIC, NFKBIA, NFKBIZ, NHERF1, NHERF2, NHS, NHSL3, NIBAN2, NINJ1, NOL3, NOL4L, NOL6, NOP16, NOS1AP, NOS3, NOTCH1, NOTCH3, NOX5, NOXA1, NPDC1, NPIPB11, NPIPB12, NPIPB13, NPIPB3, NPIPB5, NPNT, NPY1R, NPY5R, NR1D1, NR2F2, NR2F6, NR3C1, NR4A1, NR6A1, NRARP, NRBP2, NRCAM, NREP, NRIP1, NRK, NRL, NRP1, NT5E, NTN4, NTRK2, NTSR1, NUAK1, NUDT4, NUDT4B, NUDT8, NVL, NYNRIN, OASL, OBSCN, OBSL1, ODC1, OGFR, OLFM2, OPHN1, OSBPL10, OSGIN1, OSR2, OVOL1, OVOL2, OXTR, P2RX2, P2RX4, P2RY2, P2RY6, PABPC1L2A, PACSIN3, PADI2, PADI3, PAK4, PAK6, PALM3, PAQR5, PAQR7, PARD3, PARD6B, PARP9, PATJ, PATZ1, PBX1, PCDH1, PCDH10, PCDH19, PCDH7, PCDH8, PCDH9, PCDHAC2, PCED1B, PCOLCE, PCSK6, PDCD4, PDE3B, PDE4A, PDE4B, PDE4D, PDE8A, PDGFA, PDGFB, PDGFC, PDLIM2, PDLIM5, PDZRN3, PELI2, PER2, PER3, PERM1, PERP, PEX11A, PGAP6, PGGHG, PGM5, PHEX, PHF21B, PHLDA1, PHLDA2, PHLDB1, PHLDB2, PHLDB3, PHYHD1, PIEZO1, PIK3C2B, PIK3C2G, PIK3IP1, PIK3R1, PIK3R3, PIM3, PIP4K2A, PISD, PITPNC1, PITPNM1, PITPNM2, PITPNM3, PITX1, PKD1L2, PKDCC, PKIA, PKP1, PKP3, PKP4, PLA2G4F, PLAAT2, PLAU, PLCB3, PLCB4, PLCD3, PLCH1, PLCXD3, PLD2, PLEC, PLEKHA2, PLEKHA6, PLEKHA7, PLEKHF1, PLEKHF2, PLEKHG2, PLEKHG3, PLEKHG6, PLEKHH1, PLEKHH2, PLEKHH3, PLEKHN1, PLEKHS1, PLK2, PLK3, PLLP, PLPP2, PLPP3, PLXNA2, PLXNA3, PLXNA4, PLXNB1, PLXNB2, PLXNB3, PLXNC1, PLXND1, PMEPA1, PMP22, PNPLA7, PODXL, POLI, POLR1G, POU2AF3, POU2F3, PPAN, PPARGC1B, PPEF1, PPFIA2, PPFIA3, PPFIBP2, PPL, PPM1H, PPM1J, PPP1R13L, PPP1R14B, PPP1R16A, PPP1R18, PPP1R3B, PPP1R3C, PPP1R9B, PPP3CA, PPRC1, PPT2, PRAG1, PRDM16, PRDM9, PRICKLE1, PRICKLE2, PRICKLE3, PRKAR1B, PRKCD, PRKCE, PRKCH, PRLR, PROCA1, PRODH, PROM2, PRR15, PRR15L, PRR19, PRR36, PRR5, PRR5-ARHGAP8, PRR7, PRRG3, PRRT1B, PRRT2, PRRT3, PRSS22, PRSS23, PRSS8, PRTG, PRXL2A, PRXL2B, PSCA, PSD3, PSD4, PTGES, PTH1R, PTHLH, PTK6, PTPRF, PTPRH, PTPRJ, PTPRK, PTPRQ, PUS1, PUS10, PUS7, PWWP2B, PXN, QPRT, RAB11FIP4, RAB15, RAB17, RAB20, RAB26, RAB27B, RAB31, RAB37, RAB3D, RAB6C, RAC3, RAI1, RALB, RALGPS2, RAMP3, RAP1GAP, RAP1GAP2, RAP2C, RAPGEF3, RAPH1, RARA, RARG, RASA3, RASAL1, RASD1, RASEF, RASSF10, RASSF3, RASSF8, RBBP8NL, RBL2, RBM47, RBPMS, RCAN3, RCC2, RCN3, REL, REM2, REPIN1, RERG, RERGL, RET, RETREG1, RFTN1, RFX5, RGL2, RGS16, RGS22, RGS8, RHBDF1, RHBDL3, RHBG, RHOB, RHOBTB1, RHOBTB3, RHOD, RHOF, RHOH, RHOU, RHOV, RHPN1, RHPN2, RIN1, RIN2, RINL, RIPOR1, RMND1, RNASE10, RND3, RNF103, RNF144B, RNF145, RNF152, RNF207, RNF208, RNF213, RNF223, RNF224, RNF43, RNF44, ROR2, RORC, RPRM, RPS6KA1, RRS1, RTKN, RTL8B, RTN4RL1, RUNDC3B, RUNX1, RUNX2, RUSC1, RXRA, S100A14, S100A16, S100P, S1PR3, S1PR5, SACK1A, SACK1B, SACK1H, SAG, SALL4, SAMD1, SAMD10, SAMD11, SAPCD1, SAPCD2, SATL1, SBNO2, SCARA3, SCARB1, SCART1, SCD, SCG2, SCIN, SCN1B, SCNN1A, SCUBE2, SCX, SDC1, SDC3, SDC4, SDK2, SEC14L1, SELENBP1, SELENOP, SEMA3B, SEMA3C, SEMA3E, SEMA3F, SEMA4C, SEMA6A, SEMA6B, SERHL2, SERPINE1, SERTAD3, SERTAD4, SESTD1, SETBP1, SGCG, SGK1, SGSM2, SH2B2, SH2D3A, SH2D4A, SH2D5, SH3BP2, SH3BP4, SH3BP5, SH3GLB2, SHANK2, SHB, SHH, SHISA2, SHISA5, SHISA9, SHLD2, SHROOM2, SHROOM3, SIDT1, SIGIRR, SIGLEC15, SIPA1, SIPA1L3, SIRPA, SIRT5, SIX4, SIX5, SLC11A2, SLC12A2, SLC12A4, SLC12A5, SLC15A3, SLC16A3, SLC19A1, SLC1A2, SLC1A5, SLC22A4, SLC22A5, SLC24A3, SLC25A29, SLC25A43, SLC25A45, SLC27A6, SLC28A1, SLC29A1, SLC29A2, SLC29A3, SLC2A10, SLC2A4RG, SLC2A6, SLC34A3, SLC35A3, SLC35C1, SLC35D4, SLC35E2B, SLC38A1, SLC38A12, SLC38A2, SLC39A10, SLC39A6, SLC39A8, SLC3A2, SLC40A1, SLC43A2, SLC44A2, SLC45A3, SLC4A10, SLC4A3, SLC4A8, SLC5A6, SLC5A8, SLC6A12, SLC6A14, SLC6A17, SLC6A19, SLC6A20, SLC6A6, SLC6A9, SLC7A11, SLC7A2, SLC7A5, SLC7A6, SLC7A8, SLC9A1, SLC9A2, SLC9A7, SLCO4A1, SLCO4C1, SLFNL1, SLIT2, SLITRK1, SLITRK6, SMAD3, SMAD6, SMAD7, SMAGP, SMIM1, SMIM14, SMIM5, SMTNL2, SNAI1, SNAI2, SNAP25, SNX25, SNX33, SOCS3, SOX12, SOX13, SOX18, SOX2, SOX4, SOX9, SP6, SPACA6, SPAG16, SPAG4, SPATA13, SPDEF, SPEG, SPHK1, SPINT1, SPIRE2, SPN, SPNS2, SPOCD1, SPRY1, SPSB1, SPTB, SPTBN2, SPTSSB, SRCIN1, SREBF1, SRGAP1, SRRM3, SRXN1, SSBP2, SSBP4, SSH3, ST3GAL1, ST3GAL4, ST6GALNAC2, ST6GALNAC4, ST6GALNAC5, ST8SIA4, ST8SIA6, STARD10, STARD13, STARD4, STC1, STC2, STEAP3, STEAP4, STING1, STK11IP, STMND1, STOM, STON1, STON2, STPG3, STRA6, STX1A, SULF1, SULF2, SULT1A4, SULT2B1, SUSD2, SUSD3, SV2B, SVIL, SYDE2, SYNGAP1, SYNGR1, SYNGR2, SYNJ2, SYNPO2, SYT1, SYT12, SYT17, SYT7, SYTL1, SYTL2, SYTL4, SYTL5, TACC1, TACSTD2, TANC2, TAPBP, TARBP1, TBC1D17, TBC1D30, TBC1D4, TBC1D9, TBKBP1, TBL1X, TBL1XR1, TBX2, TBX3, TBX6, TC2N, TCAF2, TCEA3, TCF7, TCF7L1, TCHH, TEAD1, TEAD2, TEAD3, TEAD4, TENM3, TENT5A, TENT5C, TERT, TESMIN, TET3, TEX14, TEX19, TFAP2A, TFAP2C, TFAP4, TFPI, TFPI2, TGFB1, TGFB2, TGFB3, TGFBI, TGFBR2, TGFBR3, TGIF1, TGIF2, TH, THBS1, THEM5, THEM6, THRA, THRB, TIGD5, TIMP3, TINAGL1, TINCR, TJP2, TJP3, TLCD1, TLE1, TLE2, TLE3, TM4SF1, TM4SF18, TMC6, TMC8, TMCC3, TMCO6, TMEM131L, TMEM132A, TMEM135, TMEM150C, TMEM164, TMEM184A, TMEM205, TMEM229B, TMEM268, TMEM37, TMEM45B, TMEM51, TMEM63A, TMEM64, TMEM87B, TMPRSS13, TMPRSS2, TMPRSS3, TMT1A, TMTC1, TMTC2, TNC, TNFAIP2, TNFRSF11B, TNFRSF12A, TNFRSF18, TNFRSF1A, TNFRSF21, TNFRSF25, TNFSF10, TNK2, TNNI1, TNRC18, TNS1, TNS2, TNS3, TNS4, TOB1, TOR4A, TP53I11, TP53INP2, TPBG, TPCN1, TPD52, TPD52L1, TPM4, TPO, TRAF3IP2, TRAF4, TRAF5, TRERF1, TRIB1, TRIB3, TRIM16, TRIM17, TRIM3, TRIM46, TRIM47, TRIM54, TRIM56, TRIM65, TRIP10, TRIP6, TRIQK, TRPM4, TRPS1, TSC22D1, TSC22D3, TSEN54, TSKU, TSPAN1, TSPAN14, TSPAN15, TSPAN5, TSPAN9, TSPEAR, TTC39A, TTC39C, TTC6, TTC9, TTYH1, TUFT1, TULP4, TWIST1, TWNK, TXLNB, TYRO3, UAP1L1, UBALD1, UBE2H, UBE2QL1, UBL3, UBL4A, UBQLN4, UBTF, UGCG, UGDH, UGT1A6, UGT2B15, ULK1, UNC13D, UNC5A, UNC5C, UNC5CL, UNC80, USP3, UST, UTP18, VASN, VASP, VAT1L, VAV2, VAV3, VCAN, VDR, VEGFA, VEGFB, VEGFC, VEPH1, VIM, VIPR1, VIPR2, VLDLR, VPS37C, VSIG10, VTCN1, VWA7, VWCE, WDFY2, WDR43, WDR90, WDSUB1, WFIKKN1, WIPF1, WNK2, WNT10B, WNT2B, WNT3, WNT3A, WNT4, WNT6, WNT7B, WNT9A, XBP1, XKRX, YBX2, YPEL3, ZBTB10, ZBTB2, ZBTB42, ZBTB7A, ZBTB7B, ZC3H12A, ZDHHC1, ZFHX3, ZFP36, ZFP36L1, ZFP36L2, ZFPM1, ZFTA, ZG16B, ZHX2, ZIC2, ZMIZ1, ZNF239, ZNF296, ZNF362, ZNF395, ZNF444, ZNF467, ZNF469, ZNF485, ZNF488, ZNF608, ZNF703, ZNF704, ZNF710, ZNF750, ZNF804A, ZNF860, ZNRF1, ZNRF2, ZYX

Column: pone.0262378.s009.xlsx-CPI1612_50_nM_down-T47D
Caption: RNA-seq differential expression data for MCF7, T47D, and ZR751 cells treated with CPI-1612, Fulvestrant, or combination.Source data for S3A Fig.(XLSX)  Click here for additional data file
Genes (1579): A4GALT, ABCA1, ABCA12, ABCA2, ABCB4, ABCC12, ABCC5, ABCG1, ABHD11, ABHD14A-ACY1, ABHD8, ABO, ABR, ABTB2, ACAP3, ACER1, ACKR2, ACOT1, ACOT6, ACSL1, ACSL3, ACSS1, ACTA2, ACTL10, ADAD2, ADAMTS10, ADAMTS15, ADAMTS7, ADARB2, ADAT3, ADCY6, ADCY9, ADGRF1, ADGRF3, ADGRG1, ADIPOQ, ADM, ADM2, ADRA2A, ADRA2C, AFF3, AGAP3, AGR3, AHDC1, AHNAK, AHNAK2, AJM1, AJUBA, AKAP1, AKNA, ALDH3B1, ALDH3B2, ALOXE3, ALPK3, ALS2CL, AMIGO2, AMOT, AMZ1, ANGPT1, ANGPTL4, ANK1, ANK3, ANKFN1, ANKRD1, ANKRD2, ANKRD22, ANKRD30B, ANKRD34A, ANKRD35, ANO9, ANXA11, ANXA3, AOPEP, APOBR, AQP7, AR, ARC, AREG, ARFGEF3, ARHGAP23, ARHGAP27, ARHGAP29, ARHGAP30, ARHGAP35, ARHGAP40, ARHGAP8, ARHGEF10L, ARHGEF16, ARHGEF17, ARHGEF19, ARHGEF2, ARHGEF28, ARHGEF37, ARHGEF38, ARHGEF6, ARID3A, ARID3C, ARID5B, ARRB1, ARRDC1, ARSG, ARSJ, ART4, ARTN, ARVCF, ASAP3, ASCL2, ASIC3, ASPHD1, ATF3, ATP8A2, ATP8B1, ATP8B3, ATXN1, AUTS2, B3GNT3, B4GALNT3, BAHCC1, BAHD1, BAIAP2, BAIAP2L1, BAMBI, BANK1, BATF, BBC3, BCAR3, BCAS1, BCHE, BCL2L1, BCL3, BCL6, BCL9L, BCOR, BDKRB2, BFSP2, BHLHE40, BIRC7, BLNK, BLVRB, BMF, BMP4, BMPER, BMPR1B, BNIPL, BOK, BTG1, BTG2, C11orf52, C13orf46, C14orf132, C15orf62, C1QTNF6, C1orf116, C1orf210, C2CD2, C2CD2L, C2CD4C, C4B, C4BPB, C5AR2, C6orf132, C6orf141, C8orf34, C9orf152, CA11, CA8, CAB39L, CABLES1, CACFD1, CACNA1H, CACNA1I, CACNB1, CACNB3, CACNB4, CACNG4, CAMK2N1, CAMKK1, CAMSAP3, CANT1, CAP2, CAPN5, CAPS, CARD10, CARD14, CARD9, CASQ2, CASTOR1, CASZ1, CBFA2T3, CBLC, CBLN2, CBX2, CBX4, CCDC102A, CCDC120, CCDC125, CCDC200, CCDC57, CCDC78, CCDC80, CCDC85A, CCDC85C, CCDC88B, CCDC9, CCDC9B, CCL28, CCM2L, CCN1, CCN2, CCND1, CCNG2, CCNO, CCR7, CD101, CD22, CD24, CD36, CD55, CD82, CDC42EP1, CDC42EP4, CDC42SE1, CDH10, CDH13, CDH3, CDK18, CDK6, CDKN1A, CDR2L, CDV3, CDYL2, CEBPA, CEBPB, CECR2, CERK, CFAP206, CFAP45, CFAP57, CFAP73, CFHR3, CGN, CHD4, CHDH, CHKA, CHRD, CHRM1, CHST1, CHST15, CISD3, CISH, CITED2, CITED4, CKB, CLDN1, CLDN16, CLDN2, CLDN3, CLDN4, CLDN8, CLEC2B, CLIC1, CLIC3, CLMB, CLMN, CLN3, CLN8, CLUH, CMBL, CMTM7, CMTM8, CNN2, CNN3, CNOT12, COBL, COL15A1, COL21A1, COL2A1, COMT, COMTD1, CORO2A, CPA4, CPT1A, CPTP, CRACDL, CRACR2B, CREB3L4, CRIM1, CRIP2, CRISPLD2, CRYBG1, CRYBG2, CSF1R, CSRNP1, CTBP2, CTDSP1, CTDSP2, CTF1, CTXN1, CUEDC1, CXCL12, CXCR4, CXXC5, CYB561, CYBRD1, CYP1A1, CYP1B1, CYP2D7, CYP2S1, CYP39A1, CYP4B1, CYP7B1, CYS1, CYSRT1, DAB2, DAB2IP, DACH1, DAGLA, DAPK2, DBN1, DBNDD1, DBP, DCAF5, DCP2, DCPH1, DCST1, DCST2, DDAH2, DDIT4, DDR1, DEF6, DEGS2, DENND2B, DENND2D, DEPTOR, DGLUCY, DHCR24, DHRS3, DIPK1A, DKK1, DLG2, DLG3, DLG4, DLL1, DLX1, DLX3, DMPK, DNAH10, DNAI1, DNAJC17, DNAJC22, DNPEP, DOK7, DOP1B, DRAXIN, DSCAM, DSP, DUSP16, DUSP4, DUSP5, DUSP8, DUX4, E4F1, EBF4, EDA2R, EDARADD, EDN1, EDN2, EEIG1, EFEMP1, EFHD1, EFNA1, EFNA3, EFNA4, EFNA5, EFS, EGLN2, EGLN3, EHD1, EHD4, EHF, ELF3, ELF5, ELL3, ELOVL1, EML3, EMP1, EMP2, ENC1, ENO3, EPAS1, EPB41L1, EPB41L4A, EPGN, EPHA4, EPHB3, EPN3, EPPK1, EPS15, EPS15L1, EPS8L1, EPS8L2, ERBB2, ERBB3, ERF, ERP27, ERRFI1, ERVV-2, ESPN, ESR1, ESRP1, ESRP2, ESRRA, ETV6, EVPL, EVPLL, EXPH5, EXTL1, EZR, F12, F7, FAM110A, FAM110C, FAM167A, FAM174B, FAM20C, FAS, FASN, FAT2, FBXL8, FBXO32, FCHO1, FDFT1, FGD3, FGD5, FGF11, FGFR2, FGFR3, FHL2, FHOD1, FIBIN, FJX1, FKBP5, FLII, FLNA, FLRT1, FMN1, FMNL1, FN1, FNBP1L, FOS, FOSL2, FOXA1, FOXD2, FOXH1, FOXJ1, FOXN1, FOXO6, FPGS, FRAT1, FRAT2, FREM2, FRMD3, FRMD4A, FSTL3, FUT2, FUT9, FYB2, FZD2, FZD5, GAB1, GAB2, GABARAPL1, GADD45B, GADD45G, GALNT10, GALNT5, GALNT6, GALNT7, GAS2L1, GASK1A, GASK1B, GATA2, GATA3, GATA4, GATA5, GATD3, GCNT2, GCSAM, GGT1, GGT6, GHR, GIPR, GJA1, GLI3, GLIS2, GLUL, GNAI1, GNAT3, GNG11, GOLGA7B, GPC1, GPD1, GPD1L, GPNMB, GPR132, GPR146, GPR157, GPR158, GPR37L1, GPR39, GPR87, GPRC5A, GPRC5C, GRAMD1A, GRAMD2A, GRB10, GRB7, GREB1, GREM2, GRHL1, GRHL2, GRHL3, GRIN1, GRINA, GRPR, GRTP1, GSE1, GTF2IRD1, GUCY1A2, GULP1, H2AC7, H2AJ, H2BC26, H3C10, HAGHL, HCAR1, HDAC5, HDAC7, HDAC9, HEG1, HES1, HES2, HES4, HEY2, HID1, HILPDA, HIP1R, HIVEP1, HIVEP2, HIVEP3, HK1, HMG20B, HMGA1, HMOX1, HOOK2, HOXB2, HOXB3, HOXC10, HOXC11, HOXC12, HOXC13, HOXD12, HPSE2, HPX, HR, HRAS, HSBP1L1, HSD11B1L, HSD11B2, HSD17B1, HSD17B2, HSF4, HSH2D, HSPA1L, HSPB1, HSPB8, HSPG2, HYAL1, ICAM5, ICOSLG, ID1, ID2, ID3, IER2, IER3, IER5, IER5L, IFITM10, IFT25, IGDCC3, IGF1R, IGFALS, IGFBP5, IGSF3, IGSF5, IGSF9, IKZF2, IL17RE, IL1R1, IL20RA, IL27RA, IL6R, IMPDH1, INAFM1, INAVA, INF2, INHBB, INHBE, INPP4B, INPP5J, INPPL1, IQANK1, IQCE, IQCJ-SCHIP1, IQUB, IRF2, IRF2BP2, IRF2BPL, IRS1, IRX3, IRX5, ISG15, ISG20, ISYNA1, ITGA10, ITGA5, ITGAL, ITGB4, ITPK1, ITPKC, ITPR1, ITPRIPL2, IVL, JADE2, JAG2, JAK1, JAK3, JARID2, JDP2, JPH1, JPH2, JUN, JUNB, JUND, JUP, KALRN, KAZALD1, KCNC3, KCNC4, KCNF1, KCNJ11, KCNJ2, KCNK2, KCNK5, KCNK6, KCNQ5, KCNS3, KCTD1, KCTD11, KCTD15, KCTD3, KCTD6, KDM4B, KDM6B, KDM7A, KEAP1, KHNYN, KIAA0040, KIAA1217, KIAA1671, KIF12, KIF13B, KIFC2, KIFC3, KITLG, KLF10, KLF11, KLF16, KLF3, KLF4, KLF6, KLF8, KLF9, KLHDC7A, KLHDC7B, KLHL13, KLHL25, KLHL38, KLLN, KMO, KMT5C, KREMEN2, KRT18, KRT19, KRT23, KRT4, KRT7, KRT8, KRT80, KRT83, KRT86, KRTAP3-1, KYNU, L1CAM, LAD1, LAMA5, LAMB2, LARGE2, LASP1, LASP1NB, LCN12, LCP1, LDAF1, LDB1, LDLR, LDLRAD4, LENG9, LFNG, LHX1, LHX4, LIF, LIMK2, LIN28A, LINGO4, LIPH, LIPM, LITAF, LMCD1, LMNA, LMO4, LMO7, LMTK3, LNPEP, LNX1, LNX2, LPAR1, LPAR6, LRATD2, LRFN4, LRIG1, LRIG3, LRP8, LRRC26, LRRC31, LRRC42, LRRC56, LRRC73, LRRC75B, LRRN2, LRRN3, LTBP3, LTBP4, LURAP1L, LYNX1, LYPD3, LYPD6B, LZTS2, MAB21L4, MACIR, MACROD1, MAFA, MAFK, MAGEB17, MAGI3, MAGIX, MAML3, MAP3K1, MAP6D1, MAP7D1, MAPK15, MARCKS, MARVELD3, MAT2A, MATCAP1, MAZ, MB, MB21D2, MBNL2, MBOAT1, MCEE, MCHR1, MCIDAS, MCRIP2, MECOM, MED13L, MED22, MEGF6, MEMO1, METRNL, MGLL, MICALL2, MID1, MID1IP1, MIDN, MIEF2, MISP, MISP3, MKNK2, MLLT6, MLPH, MMP17, MMP28, MMRN2, MN1, MNT, MOB3B, MOB3C, MPP2, MPP3, MPPED2, MPST, MPZL2, MREG, MROH6, MS4A15, MST1R, MSX2, MT2A, MTA3, MTUS1, MUC16, MX2, MXRA8, MYADM, MYB, MYC, MYCL, MYEOV, MYO15A, MYO1C, MYORG, MYRFL, MYT1L, MYZAP, MZB1, N4BP3, NAB2, NACC2, NANOS1, NBEAL2, NCF2, NCKAP5L, NCMAP, NCOR2, NDP, NDST1, NDST4, NECAB2, NECAB3, NECTIN1, NECTIN2, NECTIN4, NEDD4L, NEDD9, NEK6, NEK8, NES, NEURL1B, NFATC4, NFIA, NFIB, NFIC, NFIX, NHERF1, NHERF2, NHLRC4, NHSL3, NIBAN2, NINJ1, NIPAL3, NIPAL4, NKX1-2, NOD2, NOL3, NOL4, NOS3, NOTCH1, NOTCH3, NOXA1, NPIPB15, NPR3, NR2F1, NR2F2, NR2F6, NR4A1, NRARP, NRBP2, NREP, NRM, NTF4, NTN4, NTNG1, NUAK2, NUDT14, NUDT4, NUDT4B, NUDT8, NUMA1, NUMBL, NUPR1, NWD2, NXNL2, NXPH3, NYNRIN, OBSCN, ODAD3, OLFM1, OLR1, OSBPL10, OSBPL5, OSGIN1, OTOR, OVOL1, OVOL2, P2RY10, P2RY2, P2RY6, PACSIN3, PADI3, PAK4, PALLD, PALM2AKAP2, PALM3, PALMD, PAMR1, PANO1, PANX2, PAQR4, PAQR7, PARD6B, PATJ, PATZ1, PAXX, PBX1, PCDH1, PCDH7, PCED1B, PCGF2, PCOLCE, PCSK4, PDCD4, PDE11A, PDE4A, PDE4C, PDGFA, PDGFB, PDGFC, PDZD2, PDZD7, PDZRN3, PER1, PER2, PER3, PERM1, PFKFB3, PFKFB4, PGAP6, PGCKA1, PGGHG, PGLYRP2, PGR, PGRMC2, PHACTR1, PHEX, PHF20, PHF23, PHLDA1, PHLDA2, PHLDA3, PHLDB1, PHLDB2, PHOSPHO2, PIAS3, PIERCE1, PIK3AP1, PIK3C2B, PIK3C2G, PIK3IP1, PIK3R1, PIK3R3, PISD, PITX1, PKD1L2, PKIB, PKP2, PKP3, PLA2G4C, PLA2G4F, PLAAT2, PLAAT3, PLCD3, PLCE1, PLCH1, PLCXD1, PLD2, PLEC, PLEKHA6, PLEKHA7, PLEKHD1, PLEKHF1, PLEKHF2, PLEKHG2, PLEKHG4B, PLEKHG5, PLEKHG6, PLEKHH3, PLEKHN1, PLEKHS1, PLK2, PLLP, PLPP2, PLPP3, PLXDC2, PLXNA2, PLXNB1, PLXNB2, PLXNB3, PLXND1, PMEPA1, PNPLA3, PNPLA7, PNRC1, POU2AF3, POU2F3, POU6F1, PPARGC1B, PPFIA3, PPFIBP2, PPL, PPM1K, PPP1R13L, PPP1R14B, PPP1R16A, PPP1R18, PPP1R3B, PPP1R9B, PPP3CA, PRAG1, PRAME, PRDM11, PREX1, PRICKLE2, PRICKLE3, PRICKLE4, PRKCD, PRKCE, PRKCH, PRLR, PRMT2IP, PROB1, PRODH, PRR15, PRR15L, PRR19, PRR5, PRRT1, PRRT1B, PRRT2, PRSS22, PRSS27, PRSS8, PRX, PSD4, PSTPIP2, PTGER3, PTGER4, PTGES, PTK6, PTP4A2, PTPN13, PTPRU, PUSL1, PWWP2B, PXK, PXN, PYROXD2, QPRT, RAB11FIP4, RAB15, RAB17, RAB18, RAB20, RAB26, RAB27B, RAB36, RAB37, RAB3D, RAB40C, RABEP1, RABEP2, RAC3, RAI1, RALGPS2, RANBP3L, RAP2C, RAPGEF3, RAPGEFL1, RARA, RARG, RASA3, RASAL1, RASD2, RASL11B, RASSF10, RASSF3, RASSF4, RASSF7, RBBP8NL, RBM20, RBM47, RBPMS, RCAN1, RCAN3, RCC2, RCOR2, REEP6, RERG, RFX5, RGL2, RGS14, RGS16, RHBDF1, RHBDF2, RHOB, RHOBTB1, RHOF, RHOH, RHOV, RIBC1, RILP, RIMS1, RIN1, RIN2, RIPK4, RIPOR1, RIPOR3, RND3, RNF144B, RNF152, RNF207, RNF208, RNF222, RNF223, RNF224, RNF43, ROM1, ROR2, RORC, RPH3AL, RRAS, RRS1, RSAD2, RTKN, RTL8B, RTN2, RTN4, RTN4RL1, RTN4RL2, RUNX1, RUNX1T1, RUNX2, RUSC1, RXFP4, RXRA, S100A10, S100A16, S100A8, S100A9, S1PR5, SACK1A, SACK1H, SAG, SAMD10, SAMD11, SAMD4A, SAP25, SAPCD2, SASH1, SATB1, SBNO2, SCARA3, SCART1, SCD, SCIN, SCMH1, SCN5A, SCNN1A, SDC1, SDC4, SEC14L2, SELENBP1, SEMA3C, SEMA3F, SEMA4B, SEMA6A, SEMA6B, SEMA7A, SERPINA6, SERPINF1, SERTAD1, SERTAD3, SERTAD4, SETBP1, SFMBT2, SFN, SH2D3A, SH2D4A, SH3BP4, SH3RF1, SH3RF2, SH3TC2, SHANK2, SHB, SHISA2, SHISA9, SHLD2, SHOC2, SHROOM2, SIAH2, SIDT1, SIGIRR, SIK1, SIPA1, SIPA1L3, SIRPA, SIX5, SLC11A2, SLC15A3, SLC16A3, SLC16A5, SLC17A7, SLC1A5, SLC22A23, SLC22A5, SLC24A3, SLC25A18, SLC25A20, SLC25A29, SLC25A35, SLC27A1, SLC29A2, SLC2A10, SLC2A4RG, SLC2A6, SLC34A3, SLC35A1, SLC35D4, SLC3A2, SLC40A1, SLC43A1, SLC44A2, SLC48A1, SLC49A3, SLC52A3, SLC5A6, SLC61A1, SLC67A1, SLC6A4, SLC6A6, SLC6A9, SLC7A5, SLC7A8, SLC9A1, SLC9A2, SLCO4A1, SLITRK6, SMAD3, SMAD6, SMAD7, SMAGP, SMARCD2, SMIM5, SNAI3, SNAPC2, SNCG, SNED1, SNX33, SOCS2, SOCS3, SORBS2, SOWAHC, SOX12, SOX13, SOX2, SOX4, SOX9, SP140L, SP6, SPATA13, SPATA24, SPATA2L, SPATC1, SPDEF, SPDYE10, SPINK8, SPINT1, SPNS2, SPOCD1, SPRED2, SPRY1, SPTBN2, SPTLC2, SPTSSB, SQOR, SQSTM1, SRARP, SRCIN1, SREBF1, SRGAP3, SRXN1, SSBP4, SSH3, SSTR2, ST3GAL1, ST3GAL4, ST6GAL1, ST6GALNAC2, ST8SIA1, STARD13, STARD4, STAT6, STC1, STC2, STEAP3, STKLD1, STMND1, STPG3, STX3, SULF1, SULT2B1, SUSD3, SYBU, SYNC, SYNGAP1, SYNGR2, SYNJ2, SYNPO, SYT12, SYT17, SYT8, SYTL1, SYTL3, TACC2, TACSTD2, TBC1D17, TBC1D3L, TBC1D4, TBL1X, TBL1XR1, TBX1, TBXA2R, TC2N, TCAF2, TCEA3, TCF7L1, TCF7L2, TEAD2, TEAD3, TEAD4, TEDC1, TEF, TENM2, TENM3, TENT5B, TENT5C, TESK1, TESK2, TESMIN, TFAP2A, TFAP2C, TFAP4, TFEB, TGFB2, TGFB3, TGFBR1, TGIF1, TGIF2, TGM1, THBS1, THEM5, THRA, THRB, THRSP, TIGD5, TINCR, TIPE1, TJP3, TLCD1, TLCD2, TLE1, TLE3, TLE5, TLE6, TM4SF1, TM4SF18, TMC5, TMC6, TMC8, TMEM106A, TMEM108, TMEM121, TMEM125, TMEM131L, TMEM134, TMEM135, TMEM139, TMEM150A, TMEM164, TMEM184A, TMEM184B, TMEM210, TMEM229B, TMEM265, TMEM268, TMEM37, TMEM40, TMEM45B, TMEM52B, TMEM63A, TMEM86A, TMEM92, TMIE, TMPRSS13, TMPRSS2, TMT1A, TMTC2, TMUB1, TNF, TNFAIP2, TNFRSF12A, TNFRSF1A, TNFRSF25, TNFSF10, TNFSF15, TNIK, TNK1, TNK2, TNNI1, TNNI2, TNRC18, TNS1, TNS2, TNS3, TNS4, TOB1, TOR4A, TP53AIP1, TP53INP1, TP53INP2, TP63, TPBG, TPCN1, TPD52L1, TPO, TPRG1, TPRN, TPSG1, TRAF3IP2, TRAF4, TRAM2, TRERF1, TRIB1, TRIB3, TRIL, TRIM17, TRIM29, TRIM3, TRIM46, TRIM47, TRIM6, TRIM62, TRIM8, TRIP10, TRNP1, TRPM4, TRPM8, TRPS1, TRPV1, TRPV6, TSC22D1, TSC22D3, TSC22D4, TSKU, TSPAN1, TSPAN15, TSPAN4, TSPAN9, TTC39A, TTC39B, TTC6, TTYH1, TULP1, TXLNB, TYMP, TYRP1, UAP1L1, UBE2G1, UBL3, UBL4A, UBTD1, UBTF, UGCG, UNC13D, UNC5A, UNC5B, USP2, USP43, VASN, VASP, VAV1, VAV2, VAV3, VCAN, VDR, VEGFB, VEPH1, VEZF1, VGF, VGLL1, VIPR1, VPS37C, VTCN1, VWA1, VXN, WEE1, WFIKKN1, WFIKKN2, WIPI1, WNT4, WNT7B, WNT9A, WT1, WWC1, XBP1, XKRX, YBX2, YPEL3, ZBTB12, ZBTB2, ZBTB4, ZBTB40, ZBTB42, ZBTB46, ZBTB7A, ZBTB7B, ZBTB7C, ZC3H12A, ZFHX3, ZFP36, ZFP36L1, ZFP36L2, ZFPM2, ZG16, ZG16B, ZHX2, ZMAT4, ZMIZ1, ZNF239, ZNF296, ZNF350, ZNF385A, ZNF395, ZNF444, ZNF467, ZNF469, ZNF488, ZNF503, ZNF532, ZNF552, ZNF587B, ZNF608, ZNF69, ZNF703, ZNF704, ZNF710, ZNF750, ZNF860, ZNFX1, ZNRF1
